Paper: PMC5303892
Gene lists read by software from the paper's tables and supplementary files (Rummagene). Names were converted to human gene symbols, whatever the organism studied; row order is not kept.

Column: table_1.xlsx-Hoja1-Unnamed_0
Caption: data were analyzed in FACSDiva v.8.0.1 software. The gating strategies are shown in Figure **S1**  Flow cytometry strategy. Sequential gating for the selection of the target cell populations was performed by the following way: first, a gate to exclude doublets was selected by using a forward-scatter height vs. forward-scatter area (FSC-A) plot, followed by the selection of the lymphocyte region by internal complexity in a side-scatter vs. FSC-A gate. For the viability staining, events negative of the fixable viability dye eFluor 506 were selected, whereas the selection of T lymphocytes was done by gating in CD3+ CD56− cells and NK cells were defined as CD3− CD56+ events. From the CD3+ events, gating of CD4 vs. CD8 was then performed for selection of CD4+ and CD8+ T lymphocytes. Finally, fluorescence minus one controls for TIM-3 expression were performed. Representative plots of CD3+ TIM+ cells under ETOH (0.01%), calcidiol (250 nM), and calcitriol (0.5 nM) are shown  Click here for additional data file
Genes (19): ANG, APOBEC3G, CAMP, CCR5, CH25H, CYP24A1, CYP27B1, ERAP2, FOXP3, GAPDH, HAVCR2, MX2, NFKBIA, PI3, RNASE4, SLPI, TLR2, TRIM22, VDR

Column: table_1.xlsx-Hoja1-Unnamed_1
Genes (16): APOBEC3G, CCR5, CH25H, CYP24A1, CYP27B1, ERAP2, FOXP3, GAPDH, HAVCR2, HPRT1, MX2, RNASE4, SLPI, TLR2, TRIM22, VDR
